Paper: PMC11796325
Gene lists read by software from the paper's tables and supplementary files (Rummagene). Names were converted to human gene symbols, whatever the organism studied; row order is not kept.

Column: MED-45-629-s001.docx-0-Kinase_targets
Genes (9): EGFR, ABL1, FGFR1, FGFR4, RPS6KA3, JAK3, PLK1, EEF2K, BTK
